Paper: PMC12663427
Source: Rummagene, which extracts columns of genes from supplementary tables. Genes are given as human symbols even where the study used another organism, and not in the table's order.

Column: 41598_2025_26740_MOESM1_ESM.xlsx-S1-Unnamed_1
Genes (6): ACTR3, RPLP0, TTC3, LMNB1, GAPDH, MGST1

Column: 41598_2025_26740_MOESM2_ESM.xlsx-S2-Unnamed_1
Genes (360): FBLN1, HLA-DPB1, TGM2, CXCL17, TIMP1, SCGB2A1, LGALS4, RBBP7, GOLM1, DEFB1, IER3, HSP90B1, GNAS, IL32, RNF213, XBP1, LMAN2, MT-ATP6, CXCL1, DNAJB9, CDKN2A, SLC16A3, CEBPD, RPL23, B4GALT1, LAMB3, TSC22D1, TMEM176A, TNFAIP2, RPLP1, KLF4, SPINT1, PABPC1, GOLGB1, ITM2C, IER5L, SORD, CD74, CP, HDLBP, CLDN10, HLA-F, CYBA, DNAJC3, ISG15, COTL1, SPINT2, HSPA8, HERPUD1, KRT7, MGST2, TMSB10, TOB1, TFF3, ALDH2, TTC3, ATP5ME, CDKN1A, SFN, TMEM14C, EPCAM, DUSP1, RPL3, NDUFC2, RPS26, DNAJB1, LMAN1, HNRNPA1, SMIM14, HLA-C, ASAH1, CD81, ADI1, CXCL8, FOS, CALR, LAMP1, SLC40A1, GCHFR, SMIM22, TPM3, LCP1, MLEC, DRAP1, PRXL2A, TPT1, CNPY2, SH3BGRL3, GLRX, POR, TNFAIP3, CTSD, SNRPD2, RBP1, MGST3, PPIB, RHOF, CLDN3, ZG16B, ITGA6, HMGB3, MT-CO2, ASRGL1, PNKD, SEC11C, RPS3, KLF2, HLA-DPA1, PSMB8, TPM2, ALDOA, HLA-DRA, TMEM205, CNDP2, OSTC, LCN2, PTTG1IP, AHCYL1, FAM3C, YWHAZ, PTTG1, BTG1, PDIA4, MPST, DDR1, S100A13, HOXB7, RHOA, STMN1, ALG5, PLPP2, NECTIN2, ARL1, LGALS3BP, MMP7, PIM1, HSPA1A, STAT1, PGRMC1, ARF4, CRABP2, P4HB, PRDX4, PERP, CXXC5, CPD, TM9SF3, HOXB2, UBC, CUTA, NFIC, KRT8, ACTR3, FCGBP, SLC39A7, ATP1B1, RABAC1, DAD1, MUC1, SEC61B, TNFSF9, TAP1, TMEM176B, RPSA, GALNT6, LGALS3, GPX4, TUBA4A, RBM47, MGST1, CAPZB, TMSB4X, GOT1, SRD5A3, SERPING1, STK17A, MSN, NPC2, KRT18, ERRFI1, TYMP, MT-ND1, ATP1A1, SIL1, S100A8, CLU, LBH, MSLN, MLPH, CYRIB, RPS19, APLP2, ANXA5, JPT1, PIGR, MX1, FIS1, CANX, TMBIM6, ARPC2, LDHA, CYB561, FXYD5, KRTCAP3, ERLEC1, MAGED1, SAA2, PRDX2, PON2, TAGLN2, KDELR2, VGLL4, SLC44A4, MISP, SLPI, CFL1, ANXA4, RAC2, CTSZ, NANS, MT-ND4, ANXA1, IFI16, CXCL2, MANF, SELENOS, AGR2, FCGRT, CRIP2, CEBPB, YBX1, KDELR1, CCPG1, CD9, TSPAN3, TMED10, QPRT, HSPA5, C1orf122, MDK, MAGEF1, CES2, SSR4, MAGED2, MT-CO3, RHOB, TSPAN8, EVL, CYB5A, HSPB1, TSPAN13, HES1, SERPINA1, GFPT1, A4GALT, CDC42EP4, RPN2, RARRES2, FABP5, PPP1CB, EMP3, MT-ND3, RNASET2, PDIA6, MYH9, WFDC2, IGFBP4, NR2F6, FLNA, NDUFA1, HLA-B, KLF5, JUND, CD55, ACTB, TPBG, GPRC5C, STARD10, ERGIC1, SCP2, DNAJC15, TCIM, SEC61G, EID1, C3, DPM3, RASD1, MYL6B, TMED2, PSMB9, CFB, RPN1, PDIA3, TMEM59, CTSB, TMC5, PSME1, MT-CYB, HLA-DMA, NDUFC1, MYDGF, CD63, PEBP1, S100A10, COXFA4, SORL1, GAPDH, CCL20, ZFP36L1, ELF3, ARGLU1, TM9SF2, ARMCX3, CHPF, TST, OAZ1, HLA-E, DUT, DHRS3, SERPINB6, SH3YL1, TMX4, CST3, BAG1, NUCB2, TUBA1A, MIDN, MUC5B, SPCS1, CD69, CLDN7, FOSB, PIM3, ARHGDIB, HLA-A, HES4, TCEA3, ID1, KRT13, SEC62, FUCA1, RAN, BLVRB, MRPL33, SAA1, SDF2L1, RRBP1, SRGN, IGFBP3, S100A6, TSPAN1, KRT17, OAS3, PLPP5, HSD17B4, CTSC, IER2, RPL28, PFN1, B2M

Column: 41598_2025_26740_MOESM2_ESM.xlsx-S3-Unnamed_1
Genes (1102): ID1, MFN1, USP37, KANSL1, ATP11B, IQCB1, NEDD4L, MTMR1, FBXL7, SMCHD1, MBNL2, EEPD1, GNB1, SSBP3, PKN2, MBNL1, NFIA, MECP2, GGA2, COBLL1, KDM5A, NCK2, VCL, KRT19, GLI3, HSPB1, LMTK2, UBA6, B4GALT4, PHF3, TMOD3, SNX29, GABRE, PPP2R2A, PTK2, SLFN5, USP54, POGZ, CRADD, TPST1, WDR45B, ESRP1, DYNC1H1, ECE1, GAB1, RIF1, MED13, HNRNPM, LARP1B, PLEKHA7, KDM5B, RNF13, ENO1, PPP2R5C, MYH9, FUS, USP10, IGF1R, OTUD7B, ARFGAP3, RNF216, TOM1L2, ZNF207, MYO19, SFSWAP, ARHGEF11, CORO2A, THSD4, CDCP1, TSC22D2, AOPEP, PAK2, RTF1, ATF7IP, ATR, YBX3, OGA, TMEM260, RERE, FAR1, FTH1, CAPN7, ANKRD11, TRAK1, MIA2, SRRM1, PRKCI, CORO1C, MBD4, EIF5B, PEX14, CMIP, FBXL17, EFNA5, NFATC2IP, TTC14, ANXA4, PPM1L, NIPBL, TCF20, PTPRA, ANAPC16, CTDSPL2, PPP2R2D, MROH1, EEFSEC, EIF2AK3, CUL4A, CELSR1, KIF13B, STAG1, ZNF638, IP6K2, ADK, CDC37, HHAT, VPS8, GON4L, PLEKHG1, CCDC14, VPS45, MGMT, CEP63, LPAR1, R3HCC1L, PPP1R21, PRP4K, DOCK5, GALK2, ELF3, ARHGAP24, DYM, SOX6, WDR26, MKLN1, EIF4A2, RORA, RAB10, GTF2I, KTN1, HK1, OPA1, SPAG9, TTC3, EIF3A, CD74, MAP4, TBC1D8, UBAP2, TCF25, CBLB, SMAD3, ACTN1, ZSWIM6, NFKB1, GOLPH3, PSMD14, PDPK1, LIMA1, DTNB, HLA-E, TEAD1, MTOR, LPP, DNAJC5, LDLR, ZFYVE9, PLEKHA5, MACF1, PTPN3, MED15, ACTR3, PPP2R3A, RC3H2, CCDC93, PPP1R13B, TRIO, POU2F1, PTPRG, PDE7A, PTPN14, FRYL, CLIP1, CYTH1, CFH, EIF1, MAST2, NIBAN2, CHIC2, PRKCA, BRAF, FOSL2, ENAH, SCAI, ABI1, NBPF11, DDX46, MAP2K5, VWA8, ROCK2, LCOR, CTNND1, FOXN3, LIMK2, AK3, ILF3, WDR37, PDZD8, ANXA1, STK38L, HK2, RPTOR, FAM162A, KIF13A, DLG5, FOXK1, TFRC, NUP160, TPR, ATP2B4, PSD3, SREBF2, SPTBN1, SETX, SIK2, ABCD3, CRYBG1, LPCAT3, BAZ1B, UBR3, TNFAIP8, GPATCH8, UBE2D3, PPIG, CDK6, MAML2, PBX1, USP9X, SEC22A, TOM1L1, STK38, RABGAP1L, BRD2, RAD9A, FBLN1, ALCAM, ANKRD10, AFF1, APP, HSP90AA1, HRH1, SEC31A, TCF4, TTC28, SPTLC1, ARHGAP5, OSBPL2, MAGI3, SRGAP1, CHD2, SH3RF2, ZFC3H1, MBP, BBX, MEF2A, UNC13B, AGFG1, SRPK1, IL4R, RAB7A, TMEM131, MAP3K4, ARHGAP21, FNBP1L, NCK1, LRCH1, ZNRF2, YEATS2, GATAD2B, MTF2, RNF115, VPS13B, ATP1B1, RAD23B, VAV2, CCNL2, RNF149, EML4, PPP1CB, ARHGAP12, WRN, MLLT3, GAPVD1, MGST1, PAFAH1B1, GSE1, ATL2, DST, PDXK, TPD52L1, BTBD3, KIF1B, BTBD9, CCNY, FDPS, IPO9, PPP2R5A, MPP7, HNRNPF, FCHSD2, ZFAND3, RANBP17, ANXA2, ZDHHC20, SIMC1, PARP9, CCDC91, ARHGAP32, PCNX4, ERI3, ZBTB20, EPS8, ABCC1, NCOA7, FOXJ3, DOCK9, ANKLE2, CCDC200, BAZ1A, BICD1, MED13L, LAMA3, AKAP13, ATXN7L1, LUC7L3, TC2N, ADIPOR2, VPS13C, ACACA, ZFR, DSP, DDI2, NVL, DYNC2I1, PPP4R2, RALY, JUP, PARP14, HIF1A, CCDC88C, PUM3, CHCHD3, GNAQ, KDM3A, PUM2, KPNA1, PSMB7, ZNF83, COMMD10, PCBD2, RELCH, NASP, RDX, MAPKAPK2, SUCO, OXR1, TMBIM6, EHMT1, CLASP1, PDSS2, RC3H1, MORC3, SLC38A2, PSEN1, KYNU, GPI, ITGB3BP, MYH14, NIPAL2, CLTC, NFATC3, GMDS, LGALS3, DEK, TANC2, KANSL1L, PLA2G4A, NAP1L4, VRK2, RIMS2, MAP2K1, CDH1, ILRUN, TET3, RNF168, KDM6A, SOS2, MARK1, CD58, OGT, DIP2A, ZNF710, PPA2, HM13, QSER1, CAMK2D, TARBP1, KDM1A, MCC, RBM41, KIAA1671, MICAL3, FOXK2, U2SURP, ABLIM1, SYNE2, PTPN4, TBL1X, SAMD4B, SBNO2, FBXW8, GPR107, TNFSF10, MPPED2, SIN3A, MTUS1, PTBP3, STRBP, SF3B3, NFE2L2, CAPZA1, CTCF, RBM47, ZBTB7C, ACBD3, CENPC, ACAP2, ZNF718, DLG1, FANCC, SRRM2, XPO1, RICTOR, CFLAR, NEK7, PDLIM5, UBR4, BMPR1A, KATNBL1, ADNP, TMSB10, CDK19, RAD51B, UPF2, MYO1D, SRSF2, LLGL2, SERBP1, DNAJB6, ZFX, WDFY2, CDC42BPB, STK24, STAT2, ETV6, SH3PXD2A, CASK, HERC4, ARHGAP35, ACSL3, STOX2, FAM120A, IDH2, CCNH, TRA2B, CAPN1, UBE2O, EGFR, KIF21A, ABHD2, LTAP1, NFKBIZ, YY1, EIF4G3, TBK1, PTPRF, SELENOF, FARP1, COL27A1, SMYD3, SUZ12, CARMIL1, PRR14L, LTBP1, SH3D19, ENSA, CREBBP, STX18, PAXBP1, ODR4, GGNBP2, INTS7, FBXO28, IGF2R, RPL41, GALNT1, EPB41L1, LRMDA, NCOA3, FAM222B, RBM25, SGMS1, PCLO, EXOC6, TASP1, ARHGAP26, NAA50, TACC2, SLK, NLK, PLEKHA2, NRDC, NUP153, SCML1, NBDY, ZBTB35, MALT1, NSD2, GSN, KCTD3, TTC39C, NNT, TPM4, MFHAS1, MACROD2, CYRIB, NUFIP2, MARK3, SERPINB1, IVNS1ABP, YAF2, PRIM2, AHCYL1, LMBR1, S100A9, FXR1, TRMT11, PDIA3, THOC2, RIOK3, PIP4K2A, MYO10, USO1, DNAH14, YWHAQ, N4BP2L2, PAWR, MDM4, C1GALT1, C9orf85, PHC3, FUBP1, ST14, RPL13, DNM2, KCMF1, MRTFA, ZNF516, SKIL, TPTEP2-CSNK1E, MBD2, PICALM, PEAK1, SUCLG2, NSMCE2, RB1, UBE2E3, NDRG1, ANKFY1, ABCA5, RALGAPA2, KPNA4, ZDHHC13, SLC7A1, PPFIBP1, PPP4R1, MEGF9, SRPK2, DENND2B, ZNF33A, ESYT2, MACC1, ATP2A2, RTN4, RAB12, TACC1, TSPAN14, ATP11A, SASH1, UBE2H, PDS5B, CENPP, UBR1, RAB2A, GNG12, CAPN2, BNIP3L, IKBKB, ARID5B, CRYBG3, SLC22A23, PRRC2C, PSMD1, CDIN1, ATP13A3, ASAP1, FNDC3A, ADSS2, FAT1, SAFB, NUP214, TRA2A, STRN, TMPRSS4, RAPGEF2, PMM2, PSME4, FKBP5, PNN, WIPF2, RGS12, NF1, NBEA, STAT6, MCPH1, WASF2, ADAM9, NPAS2, CHD3, USP47, ITGB1, TENM4, GALNT2, CERT1, TAOK3, SPG7, MAPK10, PKP4, XRN1, FNDC3B, SMC5, UBE2D2, RPRD2, NPC1, SKAP1, PHF20, CYFIP1, RNF144B, MED14, ELF1, SUN1, PAM, NMT1, PLCB1, MUC4, APPL2, B4GALT1, PCNX2, SPTAN1, DNAJC13, PUM1, PTPN2, MCCC1, GOLGA8B, PAPSS1, NHSL3, GLS, SH3RF1, TPT1, SND1, FBXO42, ATP1B3, ZBTB7A, ATF6, SRGAP3, SEMA3C, CELF1, RAB22A, PACS1, SESN3, IFI16, FBXO34, DIDO1, MAPK6, UBA2, ATP2C1, PDCD10, SLC20A2, DAP3, BPTF, B3GALNT2, FLNB, PATJ, ERC1, ARHGEF28, TPD52, SNAPC3, ASH1L, TNFRSF10B, SUPT3H, SAMD12, LCORL, ITGB8, PLXNA2, TM9SF2, EXT1, MAPKAP1, RHEX, RAI1, BHLHE40, METTL15, CCNL1, CAMSAP2, CAMKMT, SLC10A7, HELZ, FHIT, TMEM259, VGLL4, HSDL2, ACIN1, MAGI1, REV1, TMEM117, REPS1, CDK17, RUFY3, NUCKS1, MAP3K5, FGFR2, WNK1, MAPK8IP3, CAST, MYOF, RNPC3, EXOC6B, HSPG2, SLC49A4, USP33, RNF169, UTRN, SMG6, PTPRJ, KLHL2, SYK, CD99L2, TSHZ2, ZNF326, SRSF4, LMNA, CXADR, ARMC8, PLEKHA1, NAA25, PTPN13, CDYL, RIC1, SPEN, SRSF10, MECOM, KLHL20, PHIP, MED27, REV3L, PPP1R12B, UACA, HLA-A, MCU, KMT2E, KHDRBS1, DAAM1, ARID1A, TCF12, RASGEF1B, CCDC146, IGF2BP2, MAP3K13, GPBP1L1, EHBP1, PIP5K1A, GRIP1, SLC25A37, RIN2, OSBPL10, GFPT1, DGKH, FGD6, ABHD12, ASPH, DERA, FNBP4, POM121C, ARPC2, GOLPH3L, P4HB, GMPS, QTMAN, RIMKLB, CBFA2T2, SPATS2L, BCKDHB, UBXN7, MYO1E, PER2, PRPF3, ATP9A, CAPZB, GCNT1, EEF1A1, DIP2C, UBE2G1, RTTN, PIK3C2A, AFG2A, ARID4B, SS18, NHSL1, HSD17B4, CUX1, AHNAK, TSC22D1, AAK1, SNX1, TAF1, SENP2, SEPTIN10, UBAP2L, DOP1A, FHIP1A, TPM3, PANK2, TBL1XR1, KMT2C, C1orf21, AUTS2, CDC42SE2, KSR1, ANKUB1, CADPS2, MCTP2, ATAD2, RALGPS2, DIP2B, EXOC1, EYA2, UBAP1, MYCBP2, EVI5, TRIM2, HIVEP3, KLHL13, GLIS3, ADAR, MET, ST3GAL1, RNF217, TBC1D2, TBC1D22A, WDR70, KLHL24, NEMF, DENND1A, PIK3CA, EXOC4, TRPS1, EMP2, RAC1, RAPGEF5, WSB1, CTBP2, KDM7A, PARD3, R3HDM2, ARGLU1, LYST, CEP192, EIF2AK2, PPP2CB, ARL8B, DGLUCY, TMEM181, CEP70, ANXA11, ENOX2, SCAPER, SSH2, BCL11A, ANO6, GAK, LYPLAL1, PRKRIP1, PMEPA1, CSAD, TRIM56, CRTC3, PTBP2, ANKRD36, TM7SF3, GPD2, SENP5, EIPR1, BBS9, DENND1B, ZNF148, RPS6KC1, TUBGCP3, DDX3X, PLOD2, CDR2, EP400, MRRF, DROSHA, ZNF609, USP32, KIF26B, GLRX3, KHDC4, NEBL, KCNK1, YY1AP1, MEIS1, LRCH3, MRTFB, MGA, ITGAV, TENT4A, ZFHX3, SCLT1, SIK3, ST6GAL1, VPS37B, KLF3, UBE4B, CNOT1, HIPK2, FBXW11, POLA1, SPATS2, SHPRH, PABPC1, KDM2A, ETFA, ZFP36L1, SECISBP2L, PISD, AEBP2, BCAS3, RBFOX2, TOP6BL, KPNB1, SPPL3, BRD1, SPIN1, WDPCP, RBBP8, HNRNPU, RPL10, ZMYM4, PRRC2B, SUMF1, MIS18BP1, DNM1L, PPP6R2, MAX, GTF2IRD1, RSRP1, ARAP2, SEMA4B, KIF16B, DNAJC3, ROBO1, NCOA6, LPGAT1, UBE2R2, TUT7, TNKS, PKD2, SMURF1, PLD1, SGPP2, VPS13D, GRB2, RPS6KA3, SVIL, MYO9A, SMG1, IARS1, SLC30A7, SQSTM1, NPEPPS, NAP1L1, NPTN, ERGIC1, SESTD1, CD46, PCDH7, PDLIM1, ELK4, AP3D1, PRKDC, TRAF3, RCOR1, MAML3, HP1BP3, DOCK1, EPN2, RSRC2, SP3, E2F3, DHX36, RUNX1, IMMP2L, NR6A1, HIVEP1, PELI1, TMEM65, NPLOC4, SMARCA4, MARK2, SERF2, NXN, CALR, TRRAP, LRBA, MYO9B, S100A6, RBPMS, RNF213, DHRS3, IFNGR2, PRKAG2, TMSB4X, ESR1, UNK, DPYD, FAM133B, YTHDC1, CDC42BPA, CANX, PTPRS, PPP1R12A, ABHD17C, ACTN4, AHCTF1, GSK3B, CSTPP1, PTGR1, BMPR1B, ATRX, DHX9, FBXO22, FBXW7, HNRNPD, LYN, OGDH, RPS6KA5, TCERG1, TAPBP, UGGT2, FAF1, LMO7, KIF2A, FANCL, TAF15, RAB3GAP2, ZNF532, GAPDH, GOLGA4, SNX13, JAK2, PTCD3, DDX42, EHF, ZBTB38, PERP, REL, NAV1, AHI1, RSRC1, N4BP1, IKZF2, TTLL5, BAIAP2L1, MYO5C, MTMR3, SEC63, TFDP2, RGS6, EEA1, ARFIP1, ZNF518A, FBXO11

Column: 41598_2025_26740_MOESM2_ESM.xlsx-S4-Unnamed_1
Genes (46): CAPZB, ACTR3, TMSB10, PABPC1, ID1, ARGLU1, RNF213, ELF3, HLA-A, DNAJC3, PERP, HLA-E, AHCYL1, ATP1B1, CALR, HSD17B4, GAPDH, MYH9, ANXA4, CD74, S100A6, PDIA3, CANX, TTC3, TPM3, TM9SF2, GFPT1, TPT1, VGLL4, ERGIC1, TSC22D1, P4HB, IFI16, MGST1, LGALS3, RBM47, ARPC2, PPP1CB, ZFP36L1, ANXA1, B4GALT1, DHRS3, TMBIM6, FBLN1, TMSB4X, HSPB1
